Paper: PMC9301124
Gene lists read by software from the paper's tables and supplementary files (Rummagene). Names were converted to human gene symbols, whatever the organism studied; row order is not kept.

Column: Table_1.docx-0-Genes
Caption: genes were collected based on the GESA necroptosis gene set and published literature ( **Table S1**)  Click here for additional data file
Genes (67): HDAC9, MAPK8, TLR3, RNF31, RIGI, TRIM11, MYCN, CFLAR, TRAF2, ATRX, IDH1, SIRT3, RIPK1, CDKN2A, TNFRSF1A, SPATA2, AXL, FAS, SIRT2, BCL2L11, EGFR, BRAF, FASLG, SLC39A7, STUB1, SQSTM1, HAT1, OTULIN, BNIP3, TNF, TARDBP, ZBP1, MYC, USP22, BACH2, DNMT1, KLF9, MPG, ID1, CASP8, IDH2, HSPA4, PLK1, MAP3K7, LEF1, MLKL, TERT, TSC1, SIRT1, STAT3, ALK, HSP90AA1, TNFRSF1B, DIABLO, CYLD, ITPK1, APP, RIPK3, FLT3, IPMK, PANX1, BCL2, CD40, GATA3, FADD, TNFRSF21, TNFSF10
